Source: Rummagene, which extracts columns of genes from supplementary tables. Genes are given as human symbols even where the study used another organism, and not in the table's order.

Genes (20): KPNA2, UQCRH, RPL27A, CCL8, SUMO2, CYP27A1, PTGES3, NDUFB9, SDC1, ETV5, RPL23, PTMA, RPLP1, MOXD1, C1S, FAP, ACTR3, CD163, IFI44L, HLA-DMA
Column: mmr-19-02-1128.nxml--A_Upregulated_genes
Caption: ligand 8 (CCL8) and monooxygenase DBH like 1 differentially expressed genes are listed in **Table IV**  Top 10 upregulated and downregulated differentially expressed genes associated with the 9 lncRNAs in the risk assessment modelRPLP1UQCRHPTMARPL23SUMO2PTGES3NDUFB9RPL27AKPNA2ACTR3B, Downregulated. genesC1SIFI44LFAPCYP27A1CD163ETV5SDC1HLA-DMACCL8MOXD1

Paper: PMC6323200
